Paper: PMC12824618
Source: Rummagene, which extracts columns of genes from supplementary tables. Genes are given as human symbols even where the study used another organism, and not in the table's order.

Column: mmc2.xlsx-Table_S12-Table_S12_Rare_1_MAF_non-synonymous_variants_detected_in_15_candidate_genes; mmc2.xlsx-Table_S13-Unnamed_1; mmc2.xlsx-Table_S14-Unnamed_1; mmc2.xlsx-Table_S15-Unnamed_1
Genes (15): TCERG1 MSH2 PMS2 MLH3 MSH6 LIG1 MLH1 MSH3 RRM2B CCDC82 FAN1 MED15 PMS1 POLD1 ATAD5

Column: mmc2.xlsx-Table_S16-Unnamed_0
Genes (47): KIF21A ZNF112 TCFL5 KIF24 ZNF219 PTCRA IFI16 FBXO15 GLRB DHX16 SFPQ ARSK LRRC43 CYP4A22 SLC22A14 SIAE GRIK2 OR9A4 TMEM253 PPEF2 RAB11B FLVCR1 CST8 SMCR8 PDGFA CS OR5AS1 HNRNPUL1 ADAMTS14 NAA35 GIPR VCAN CD200R1 MSH3 SOWAHA TLCD2 FAM219A FAIM2 CEP57 ABCC2 HOOK2 IMPG1 IFT122 CEACAM3 CIMAP1A CHRFAM7A RBM33

Column: mmc2.xlsx-Table_S16-Unnamed_11
Genes (48): PPP1R36 SLC35E2B PCBP3 SBNO1 MAML1 TRIM44 CENPM BGLAP MLF2 AKAP11 TMEM120A NKD1 FPGT-TNNI3K ENAH SNX29 KPRP PALM TMEM106C CCM2L RHOT1 OR5B3 MED13 TMEM242 FBRS WEE2 PMF1-BGLAP DAAM2 ZBTB12 TNNI3K LAMA3 PGLYRP1 ZNF136 LRP5 PPWD1 TTLL13 SYT15 ZP3 STARD10 KAT2B TMPRSS4 PCDHB16 MARCKS ZNRF4 ZNG1F TOP2A GPRIN2 ALDOA FOXL2NB

Column: mmc2.xlsx-Table_S16-Unnamed_22
Genes (39): MINK1 MGAT5B FLOT2 HDAC3 FGGY SH3GLB1 KRTAP5-2 MNMIP1 ACYP1 MMP26 ISLR2 DNAJB4 TH PRCP ACTL7A GRM2 COQ9 FAH MARS2 HCST MTREX NICOL1 CES2 INO80E CALU PRDM10 PHOSPHO2 F7 CEMIP SLC26A7 PAFAH1B2 RASAL3 NEK1 LTK CENPF CDK5RAP2 JAZF1 ADCK5 PGM2
